Paper: PMC2837010
Gene lists read by software from the paper's tables and supplementary files (Rummagene). Names were converted to human gene symbols, whatever the organism studied; row order is not kept.

Column: 1471-2407-10-41.nxml--Gene
Caption: the up-regulated CSR set and tumor samples from the two independent breast carcinoma datasets [**4**]  v-Src aggressive tumor gene signatureATAD3AC13orf3CCNA2CCNE2CEP55CSTAE2F8EAF2EXO1GAR1HELLSHMOX1HSP90AB1IL8ITGA4KIF11KIF2ALBRMPP1NASPNOC2LNOP14NPM3ODC1PDCD6PLAURIOK3RRM1RRM2SHC4SLC2A14SLC2A3SLC36A4SOCS1TRIP13TTC35UHRF1UPP1USP1USP18VRK1ZDHHC21
Genes (9): ITGA8 HMOX1 DKK3 ITGA1 VIP ITGA6 UPP1 THBS2 CD44

Column: 1471-2407-10-41.nxml--Gene_symbol
Genes (42): EXO1 E2F8 NOP14 HELLS SLC2A14 GAR1 NASP KIF2A CXCL8 USP1 CEP55 SHC4 RRM2 SLC36A4 HSP90AB1 VRK1 PLAU EMC2 SOCS1 SKA3 NOC2L NPM3 ODC1 UPP1 CCNA2 USP18 ZDHHC21 SLC2A3 RRM1 ATAD3A ITGA4 MPP1 PDCD6 LBR UHRF1 KIF11 EAF2 TRIP13 CSTA CCNE2 RIOK3 HMOX1
